Paper: PMC13685465
Gene lists read by software from the paper's tables and supplementary files (Rummagene). Names were converted to human gene symbols, whatever the organism studied; row order is not kept.

Column: ijmsv23p3464s1.pdf-18-target
Genes (47): AANAT ADRA1D AGTR1 AGTRAP APRT BCL2 BGLAP BRAF CALM1 CCK CCL4 CCNA2 CCND1 CD247 CELA2A CHGA CISH CREB1 CREB3L4 CREBBP CRH CYP51A1 ETV3 FASLG FOS FSHB FSHR GAST GJD2 GPX4 HMGCR IL2 INS LHB LIPE MC2R PCK1 PGK2 PRKACA PSMA4 PTH SLC5A5 STAR TAF4 TH TNF VDR

Column: ijmsv23p3464s1.pdf-19-target
Genes (41): ABCC8 ACE ACOT7 ACR ADRB1 CAMK4 CCNA1 CD86 CD8A CD8B CRABP2 CREM CSF2 CYP19A1 DUSP1 DUSP4 G6PD GSTP1 IFNG IL17A IL4 IL5RA JUN LDHC MYD88 NFATC1 NGF NOTCH1 NR3C1 PDE3A PER1 PLAT PRL PTGER2 PTPRC SYK TBP TESK1 THOP1 TSHR ZAP70

Column: ijmsv23p3464s1.pdf-21-Per-seed_CREM_regulon_targets
Genes (26): ATF1 ATF2 ATF3 ATF4 ATF5 ATF6 ATF6B ATF7 BATF BATF2 BATF3 CREB3L1 CREB3L2 FOS FOSB FOSL1 FOSL2 JUN JUNB JUND MAF MAFB MAFF MAFG MAFK NFE2L2
